Paper: PMC9986671 (part 9 of 57)
Source: Rummagene, which extracts columns of genes from supplementary tables. Genes are given as human symbols even where the study used another organism, and not in the table's order.

Column: 41598_2023_30892_MOESM3_ESM.xlsx-GSE5281-Unnamed_383
Caption: infection (Fig. 1a and Supplementary 1). Pathway Analysis of upregulated genes showed AGE-RAGE and p5**3**  Supplementary Information 3
Genes (38): ANKRD39 ATG2B C2CD5 CAPRIN1 DIABLO DIDO1 EDF1 ELP4 FBXL17 GET4 GOLGA8A GPR158 HNRNPUL2 ILKAP INTS14 JUNB MIMS1 MOCOS NIF3L1 OSCAR PARN PHIP PHLPP1 PHTF2 PYGO2 RALA RBM7 RPL19 SMU1 SMUG1 TBX19 TCF3 TMEM174 TRIM8 UBL5 UVSSA WDR81 ZFPM2

Column: 41598_2023_30892_MOESM3_ESM.xlsx-GSE5281-Unnamed_384
Caption: infection (Fig. 1a and Supplementary 1). Pathway Analysis of upregulated genes showed AGE-RAGE and p5**3**  Supplementary Information 3
Genes (37): ALDH7A1 BRD4 CEP57 CSTF2T CTDP1 DDX46 EARS2 ELP5 ERN1 FBXL14 FGF18 GALE GPX4 HADHA HNRNPH3 IFNAR1 ING4 LSM14A MCM7 MIMS2 MKKS MORF4L2 MTG1 PLPBP RBM5 REST RNF7 RPL24 RPS28 SEL1L SLC35F3 TAF4B TCTA TUBB4B UBE2V2 WIPI1 YTHDF1

Column: 41598_2023_30892_MOESM3_ESM.xlsx-GSE5281-Unnamed_385
Caption: infection (Fig. 1a and Supplementary 1). Pathway Analysis of upregulated genes showed AGE-RAGE and p5**3**  Supplementary Information 3
Genes (38): ADCK5 AEBP2 AGPAT1 BLTP2 CCDC174 CEP104 CSTB DEGS1 DNAJC3 FKBP2 HASPIN IER3 IVD KDM6A KIDINS220 MACF1 MAEA MCUR1 NFIA NVL PPIH PRPF4 PSAT1 RARS1 RRP12 RSPH1 SECISBP2L SLC3A2 SNRNP25 TBP TIMM13 TOR1AIP2 TTC23 TUBB4B WDPCP WDR48 YME1L1 ZNF341

Column: 41598_2023_30892_MOESM3_ESM.xlsx-GSE5281-Unnamed_386
Caption: infection (Fig. 1a and Supplementary 1). Pathway Analysis of upregulated genes showed AGE-RAGE and p5**3**  Supplementary Information 3
Genes (37): ACOT8 ADAM17 ASXL2 ATP6AP1 BTG1 DNAJC1 DNMT3A DTYMK ERCC3 FAM149B1 FKBP2 GAS1 GEMIN7 HIPK2 IFNAR1 KLHL12 MFSD8 MGMT MPHOSPH10 MTG2 MYT1L NAA40 PCGF2 PCYOX1L PODNL1 PRR11 RBM26 RO60 SAMHD1 SCYL1 SYNE2 TCF3 TMEM160 TSHZ2 TTLL12 UBXN8 ZC3H10

Column: 41598_2023_30892_MOESM3_ESM.xlsx-GSE5281-Unnamed_387
Caption: infection (Fig. 1a and Supplementary 1). Pathway Analysis of upregulated genes showed AGE-RAGE and p5**3**  Supplementary Information 3
Genes (38): ADD3 AURKAIP1 CBFB CEP63 CUL7 DAD1 DDX11 ENTR1 EXOC6 EXOC7 FOSB HNRNPUL1 HSPA13 INPP5D KDM6B LYL1 NFIC NFKBIE NUP133 PANK4 POLE3 PPIB PSEN1 PSMB10 RRP12 SETD3 SLC39A3 STMN2 TECPR1 TMED3 TPK1 TRO UBA52 UBR4 USP39 WASHC5 YWHAB ZFP91

Column: 41598_2023_30892_MOESM3_ESM.xlsx-GSE5281-Unnamed_388
Caption: infection (Fig. 1a and Supplementary 1). Pathway Analysis of upregulated genes showed AGE-RAGE and p5**3**  Supplementary Information 3
Genes (36): AGPAT3 ANAPC13 CBLL1 CEP41 CTDSP2 DCAKD EDF1 ERCC5 FECH GATB GEMIN8 GSE1 GSR HNRNPUL2 INSIG2 ITPKB LSM14A MYSM1 NOL7 NUCB1 NUP160 PHF20 PIH1D1 PRKCSH RAB2B RPAIN RRP15 SCPEP1 SEC61A1 STMN3 TKT TM9SF4 UBR3 USP47 VEZT ZNF800

Column: 41598_2023_30892_MOESM3_ESM.xlsx-GSE5281-Unnamed_389
Caption: infection (Fig. 1a and Supplementary 1). Pathway Analysis of upregulated genes showed AGE-RAGE and p5**3**  Supplementary Information 3
Genes (37): AGPAT4 AHCTF1 ANKRD13B ASH2L ATP5MC1 BCL7B CCDC90B CEP41 CYTH4 DDX42 FNBP1L GART GATB GLCE INSIG1 LMAN2 MASTL MCM4 PANK2 PARP6 PPIA PRKDC PTP4A2 RPS7 SIN3A SLIRP STXBP5 TBL1XR1 TIMM50 TMTC3 TRMT1 TTC31 UBL7 UBR2 UBR4 ZCCHC2 ZNF7

Column: 41598_2023_30892_MOESM3_ESM.xlsx-GSE5281-Unnamed_390
Caption: infection (Fig. 1a and Supplementary 1). Pathway Analysis of upregulated genes showed AGE-RAGE and p5**3**  Supplementary Information 3
Genes (37): ADCY1 AK3 ANKRD13D BMPR1A C2CD5 CAND1 CDC123 GLDN GNG3 GPCPD1 GTF2H1 HCLS1 LYST MAGI3 MCM6 MFSD8 MYL12A NOLC1 ODF2L ORC5 OXNAD1 PANK3 PARP1 PHB1 PKM PPID PPP1R7 PPP2CA PSPC1 PTPRN2 QRSL1 RBM7 SNRNP70 TNFAIP3 WDR37 WDR74 WIPF2

Column: 41598_2023_30892_MOESM3_ESM.xlsx-GSE5281-Unnamed_391
Caption: infection (Fig. 1a and Supplementary 1). Pathway Analysis of upregulated genes showed AGE-RAGE and p5**3**  Supplementary Information 3
Genes (36): ABHD5 ADAR ANKHD1-EIF4EBP3 BCL11A CAB39L CAND1 CBLB DELE1 DIABLO DNAAF10 DNAJC7 ELMOD2 HDAC4 HMMR LMNA MTA1 ORC4 OXLD1 PDCD10 PGD PHF8 RAB3D RELL1 RFC5 RNASEH1 RPL15 RPS15A SEC61A1 SKIC8 SRGN STRADA TM7SF2 USP31 UTP18 WDR26 WWP2

Column: 41598_2023_30892_MOESM3_ESM.xlsx-GSE5281-Unnamed_392
Caption: infection (Fig. 1a and Supplementary 1). Pathway Analysis of upregulated genes showed AGE-RAGE and p5**3**  Supplementary Information 3
Genes (37): ARID1B CNR2 CTDSP2 DNPH1 FGGY GPATCH4 HDAC1 HYCC2 JDP2 KAT6B KLC1 KTN1 LDB1 LRPPRC METTL8 MLEC PABPN1 PARP2 PARVB PLPBP RER1 RFC3 RNF139 RPS6KA3 SCRIB SGMS1 SLC35F5 SNAPC3 TBP TM7SF3 TMEM248 UBA6 UBL3 VPS26B WDFY2 ZNF589 ZXDC

Column: 41598_2023_30892_MOESM3_ESM.xlsx-GSE5281-Unnamed_393
Caption: infection (Fig. 1a and Supplementary 1). Pathway Analysis of upregulated genes showed AGE-RAGE and p5**3**  Supplementary Information 3
Genes (37): AFF4 BAG5 BANP CAMTA1 CDADC1 CHN2 CLU COX18 CRY2 ENG GLRX5 GNG7 GNL2 GNS GTF2H5 GTPBP1 HASPIN HIPK2 IQCH MAST3 METTL9 ORC3 PGP PLCE1 PODNL1 RNMT RPL36AL SFT2D2 SLC35G2 SMC6 TCTN3 TMEM107 TPR TRA2B UBAC1 ZCCHC8 ZNF586

Column: 41598_2023_30892_MOESM3_ESM.xlsx-GSE5281-Unnamed_394
Caption: infection (Fig. 1a and Supplementary 1). Pathway Analysis of upregulated genes showed AGE-RAGE and p5**3**  Supplementary Information 3
Genes (37): ANAPC10 ATOH8 ATP6V1A ATP6V1B2 BCL7A CLDND1 COX14 CYP1B1 DDX1 DDX56 DEDD FAM216A FAM219B FCHSD2 FDX2 GTPBP3 MAP2K7 MCL1 MPC1 MTG2 NPTN NSD1 NUS1 PDK3 PRKCSH SLC35G1 SLC4A2 SNRPE SSX2IP TERF2 TIMM9 TM9SF2 TPR TRA2A TULP3 UBAC2 UBXN4

Column: 41598_2023_30892_MOESM3_ESM.xlsx-GSE5281-Unnamed_395
Caption: infection (Fig. 1a and Supplementary 1). Pathway Analysis of upregulated genes showed AGE-RAGE and p5**3**  Supplementary Information 3
Genes (37): AGA AHNAK AP1M1 BNIP1 CHTOP CREB1 EPN1 FCGRT GTF2H2C_2 HDAC7 HIBCH HTRA2 LDHA MAN1B1 MED7 MIMS1 MKNK2 MTX2 NDUFV1 NFAT5 NFIA PARP11 PARP9 PSMD14 RNF146 RRP12 RTTN SMC1A SNRNP25 STRADA TNFAIP1 UBE2Q1 UBR5 USO1 WDR89 ZNF584 ZNF839

Column: 41598_2023_30892_MOESM3_ESM.xlsx-GSE5281-Unnamed_396
Caption: infection (Fig. 1a and Supplementary 1). Pathway Analysis of upregulated genes showed AGE-RAGE and p5**3**  Supplementary Information 3
Genes (37): ANP32E BLOC1S1 BLTP3A BNIP2 CEBPB DNAJB9 EEF1D FDPS H1-2 IFT46 METTL21A MGMT MPC1 NFIB NPTN NSA2 OSTM1 PARP2 PHB2 PHPT1 PSMD13 PTGES3 RER1 ROPN1L RPF2 RPL10 SENP5 SLC39A3 TCEANC TEAD1 TRAPPC3 WDR81 WWOX ZDHHC17 ZFP90 ZNF789 ZRANB2

Column: 41598_2023_30892_MOESM3_ESM.xlsx-GSE5281-Unnamed_397
Caption: infection (Fig. 1a and Supplementary 1). Pathway Analysis of upregulated genes showed AGE-RAGE and p5**3**  Supplementary Information 3
Genes (34): AKIRIN2 BTF3L4 CARD8 CNPPD1 FBRS H4C8 HEG1 MCL1 MEIG1 MLF1 MPC2 MRTFB NCKAP5 NCOR1 NFIC NIBAN1 PEX6 PRDX1 RALA RPS15A RTN4 SARNP SIK2 SNRPA SULF1 TFDP1 THRAP3 TLE4 TMEM208 TOR1B UBE2H UBE2Q1 VMA21 WBP4

Column: 41598_2023_30892_MOESM3_ESM.xlsx-GSE5281-Unnamed_398
Caption: infection (Fig. 1a and Supplementary 1). Pathway Analysis of upregulated genes showed AGE-RAGE and p5**3**  Supplementary Information 3
Genes (37): ADAT2 ANKRD16 ARHGAP18 CCDC88A CFAP57 CHGB CHTOP DGKG DNAH7 DNAJC7 DPCD EXOC3 FGD2 GATB GET4 GPATCH8 LAMTOR4 LSM7 LUC7L3 MLF2 NFX1 NME1-NME2 NTMT1 OSBPL8 PRKD2 RAB11A RARS2 RRM1 SLC35A2 STXBP1 TERF2 TMCC2 TMEM209 UBE2I UBN1 USP47 VPS11

Column: 41598_2023_30892_MOESM3_ESM.xlsx-GSE5281-Unnamed_399
Caption: infection (Fig. 1a and Supplementary 1). Pathway Analysis of upregulated genes showed AGE-RAGE and p5**3**  Supplementary Information 3
Genes (37): ABHD2 ACVRL1 AKIRIN2 AVPI1 CCNB1 CDK6 COQ10B CYRIA DCUN1D1 ELP6 EXOC5 FUBP3 INTS14 KTN1 LAMTOR3 LUC7L2 MKKS NAA35 PLK4 PRIMA1 PRR11 RAB2B REPIN1 RP2 RPP14 RPRD2 RRP9 SF3B1 SFSWAP SKIC3 STPG1 TOR1AIP1 TRAPPC1 UBE2B USF2 USP1 USP8

Column: 41598_2023_30892_MOESM3_ESM.xlsx-GSE5281-Unnamed_400
Caption: infection (Fig. 1a and Supplementary 1). Pathway Analysis of upregulated genes showed AGE-RAGE and p5**3**  Supplementary Information 3
Genes (38): ANKRD11 CHTOP CNST COL18A1 COL27A1 COPZ1 DCUN1D2 DTYMK ERP44 EXOC2 H4C8 HECTD1 HIPK2 HSDL1 LAMTOR5 MTOR NFX1 NUP155 NUP210 NUP54 P4HA1 PAIP2 PNO1 PRR13 RHBDF1 RNASEH1 RSPH1 SF3A1 SLC3A2 SNRPA1 TAMM41 TLE3 TM2D2 TRAPPC5 TRDMT1 TTC32 TUSC3 ZFP36L1

Column: 41598_2023_30892_MOESM3_ESM.xlsx-GSE5281-Unnamed_401
Caption: infection (Fig. 1a and Supplementary 1). Pathway Analysis of upregulated genes showed AGE-RAGE and p5**3**  Supplementary Information 3
Genes (37): ABI1 ACKR3 AK2 ATF7IP ATP6AP1 BRAT1 C2CD5 COA1 COPS8 CSNK1A1 DAPK1 DGKB ENTR1 EXOC1 FKBPL HNRNPLL MCM6 MIMS1 MKKS MPHOSPH10 NDUFA10 NUCB1 NUP133 PCLAF RBKS RNF19B RNF7 RPN2 SETD1B TCEANC TFG TMEM242 TMEM248 UBE2C USP4 ZNF341 ZNF746

Column: 41598_2023_30892_MOESM3_ESM.xlsx-GSE5281-Unnamed_402
Caption: infection (Fig. 1a and Supplementary 1). Pathway Analysis of upregulated genes showed AGE-RAGE and p5**3**  Supplementary Information 3
Genes (38): ARHGEF12 ATP5PB ATR AVPI1 CHMP5 COPS4 CRYZ CYFIP2 DNAAF10 DNAJB9 DPP8 EIF4G1 ELP2 GRK4 IPO7 IRS2 MAGI3 MTHFR MYL12A NRBP1 PHF12 PLCG1 PRKCB RBM18 RNF141 RNF34 SELENOW SIKE1 SPPL2A TARS1 TENM4 TIMM8B TRAPPC9 WDR27 YTHDF1 ZDHHC23 ZNF337 ZNF738

Column: 41598_2023_30892_MOESM3_ESM.xlsx-GSE5281-Unnamed_403
Caption: infection (Fig. 1a and Supplementary 1). Pathway Analysis of upregulated genes showed AGE-RAGE and p5**3**  Supplementary Information 3
Genes (36): AK9 ANKLE2 BMPR2 CAD CDC123 CDK11A CLU CNOT10 COPS3 COPS5 COX10 CTH DCTN5 ETV5 FAM120AOS FYTTD1 GSR GTF2H1 H2AZ1 INVS LAMP1 LAMTOR2 LUZP1 MORF4L1 NOAZFP NOL7 NR1D1 POLR2L PRKCE RELCH SLC3A2 SLC44A2 STRIP2 TMEM248 TUBB2A VRK1

Column: 41598_2023_30892_MOESM3_ESM.xlsx-GSE5281-Unnamed_404
Caption: infection (Fig. 1a and Supplementary 1). Pathway Analysis of upregulated genes showed AGE-RAGE and p5**3**  Supplementary Information 3
Genes (37): ABL1 ADPGK AEBP2 AHCTF1 ANKRD9 APOC1 ARMC8 ARPC5L CFL2 CHRM3 CNIH1 COPS6 CTPS1 DDX24 DTYMK ELP2 ELP3 FAM120A GPN1 JUND PMAIP1 PYGO2 RBFA RRM1 SLC8A1 SPAG9 TATDN1 TIMM44 TMEM203 TTI2 TULP3 VRK3 WDR26 YARS1 ZNF331 ZNHIT2 ZSCAN32

Column: 41598_2023_30892_MOESM3_ESM.xlsx-GSE5281-Unnamed_405
Caption: infection (Fig. 1a and Supplementary 1). Pathway Analysis of upregulated genes showed AGE-RAGE and p5**3**  Supplementary Information 3
Genes (36): AMD1 AP1S2 BNIP1 CFL1 CLSPN COPS5 DDX19A DDX51 ELP5 ENTR1 EPM2AIP1 EXOC4 FAM107B GTPBP3 HCFC1R1 ILF3 LAGE3 MGME1 NUP155 P4HA1 PABPN1 PGD PURA RAB3C RAPH1 RNMT SFSWAP STXBP5 TMEM230 TUBB4B UTP18 VEZT WARS2 ZNF141 ZNF573 ZNF789

Column: 41598_2023_30892_MOESM3_ESM.xlsx-GSE5281-Unnamed_406
Caption: infection (Fig. 1a and Supplementary 1). Pathway Analysis of upregulated genes showed AGE-RAGE and p5**3**  Supplementary Information 3
Genes (36): AGBL5 BPTF CLSTN1 DYNC1LI1 EDC3 EIF2B2 EMC1 GFM1 GORASP2 GPCPD1 H2AC6 HINT1 KAT6B LEMD3 MINDY1 NOL9 PEX7 PNKP RBBP9 REEP4 RPP40 SELENOI SLC39A8 STMN3 SYT7 TCERG1 TPP2 TRA2B TRPM7 TXNRD1 UFSP1 VPS39 WDR12 WDR24 WDR55 ZNF571

Column: 41598_2023_30892_MOESM3_ESM.xlsx-GSE5281-Unnamed_407
Caption: infection (Fig. 1a and Supplementary 1). Pathway Analysis of upregulated genes showed AGE-RAGE and p5**3**  Supplementary Information 3
Genes (36): ADARB1 APPBP2 ARID1B BCAN COA1 CSNK1A1 EMC2 FAM43A FBXL15 FDX2 ILF2 IPO7 IRS2 KIF13A KLHDC10 LAMTOR2 LZTS2 MAPK6 MEX3C NOSIP NUP214 POLE3 POMP PTBP1 RBFA RIMS2 RSL24D1 SEC11A SLC44A1 SQLE TBC1D5 TIMM44 TRA2A VGF ZNF319 ZNF777

Column: 41598_2023_30892_MOESM3_ESM.xlsx-GSE5281-Unnamed_408
Caption: infection (Fig. 1a and Supplementary 1). Pathway Analysis of upregulated genes showed AGE-RAGE and p5**3**  Supplementary Information 3
Genes (38): ALG13 AP4B1 BNIP1 COPS8 CSTF2T EEF1D EMC3 ENO1 ERCC5 GART GATB GFM2 GNPTG GPR137C HMGN2 KAT6B LAMTOR4 MAP1B MAP3K11 NAA35 PNRC2 PPP2CA RABEP1 RALGDS RALGPS1 RIMS1 RPL10A SLC35B4 TMEM237 TNPO2 TRDMT1 UBE2F UGGT1 VPS18 WFS1 ZNF318 ZNF33B ZUP1

Column: 41598_2023_30892_MOESM3_ESM.xlsx-GSE5281-Unnamed_409
Caption: infection (Fig. 1a and Supplementary 1). Pathway Analysis of upregulated genes showed AGE-RAGE and p5**3**  Supplementary Information 3
Genes (33): ANKRD6 ASTN1 ASXL1 CDH9 CFL1 CLK2 DDX18 ELP2 EPRS1 GALM GNB2 GYG1 HNRNPK ILKAP ITGB1BP1 MACROD1 MORF4L2 MTX2 NDUFS6 NKAP OSTM1 PHIP PPP1CB PTCD3 PURA TIMELESS USP19 VASP VGF WDR26 YARS1 ZMYND8 ZNF770

Column: 41598_2023_30892_MOESM3_ESM.xlsx-GSE5281-Unnamed_410
Caption: infection (Fig. 1a and Supplementary 1). Pathway Analysis of upregulated genes showed AGE-RAGE and p5**3**  Supplementary Information 3
Genes (37): ANKRD13A CDH8 CLDND1 CTBP2 DIDO1 DYNC2I1 ELP5 EMC3 FYRD1 GFOD1 GPATCH8 GPX4 GRB10 H2BC5 HBP1 HINT3 KLF7 KRR1 MCM7 NAA38 NFYB OSBPL2 PGP PLPBP PRKCH SLC35B1 SNRPE SPECC1 SPEN SYNRG TBC1D5 TMEM208 UBE2S UVSSA VAV3 VMA21 ZNF569

Column: 41598_2023_30892_MOESM3_ESM.xlsx-GSE5281-Unnamed_411
Caption: infection (Fig. 1a and Supplementary 1). Pathway Analysis of upregulated genes showed AGE-RAGE and p5**3**  Supplementary Information 3
Genes (36): ABHD12 AQP3 ATF7IP CEP152 CHMP6 CRY1 CTBP1 DCAF6 ELP6 EMC7 FDPS GABPA GLA HAUS3 HNRNPC HNRNPD JKAMP LSM4 MACROD2 MAEA MARCKS MTO1 NFYC NOB1 PNISR POLD3 PRMT3 PTCD2 RNMT SLC35E3 STAMBP TAF4B TBC1D5 UBE2N WDR74 ZNF567

Column: 41598_2023_30892_MOESM3_ESM.xlsx-GSE5281-Unnamed_412
Caption: infection (Fig. 1a and Supplementary 1). Pathway Analysis of upregulated genes showed AGE-RAGE and p5**3**  Supplementary Information 3
Genes (37): ADNP APOLD1 CYCS DNLZ DUSP28 EMC9 FANCF GYG1 HBP1 HEMK2 IDI1 IFT46 KLF2 LAMP1 MAN1B1 MAPKAP1 MTSS1 NIPSNAP2 NOB1 NPEPPS NUB1 P2RX5 PHF12 RPS6KA5 SNRNP70 SNRPF SUPT16H TAF15 TAF4B TENT5A TIMM8B TMEM203 VPS29 WDR11 WDR75 ZER1 ZNF138

Column: 41598_2023_30892_MOESM3_ESM.xlsx-GSE5281-Unnamed_413
Caption: infection (Fig. 1a and Supplementary 1). Pathway Analysis of upregulated genes showed AGE-RAGE and p5**3**  Supplementary Information 3
Genes (37): ARFGEF2 CAMK2D CDH2 CDK12 CEP89 CFL1 COPS4 CSNK1G2 CSPP1 CYRIB DCTN5 EDF1 IFT27 KLF6 MLH1 NAA38 NEDD4L NFXL1 NFYB NIPAL3 PARP2 SCRIB TAF1C TCTA TLE4 TNRC6C UBA1 UBN2 USP2 VAV2 VMA21 VPS72 WIPF2 WTAP ZCCHC9 ZNF566 ZNF765

Column: 41598_2023_30892_MOESM3_ESM.xlsx-GSE5281-Unnamed_414
Caption: infection (Fig. 1a and Supplementary 1). Pathway Analysis of upregulated genes showed AGE-RAGE and p5**3**  Supplementary Information 3
Genes (36): ADCK2 ANKRD13A ATG13 CEP41 CEP57 COPS3 COX20 CPEB4 DCTN2 DNAJA2 DNAL4 DYRK1A FKBP2 HAGH KCMF1 KLF5 MLH3 MVK NFYC PAAF1 PARK7 PDK4 PHYHIPL RRM1 RRP1 SLC22A23 SNRNP25 STMN1 TBCC TNPO1 TRA2B TUBB3 UBC UBN1 WIPI2 ZFC3H1

Column: 41598_2023_30892_MOESM3_ESM.xlsx-GSE5281-Unnamed_415
Caption: infection (Fig. 1a and Supplementary 1). Pathway Analysis of upregulated genes showed AGE-RAGE and p5**3**  Supplementary Information 3
Genes (37): B4GALT7 CCSER2 CGAS CLEC2D CNOT1 DCTN4 DELE1 DNAJC3 FARSB GANC GATC GNS GRB10 GSK3B ILF3 JPT1 MAGI1 MEN1 PDK3 PHACTR4 POC5 POLDIP3 RBM28 RPL10A SETD5 SNRPA SPCS2 STN1 TENT5A TJAP1 TMEM208 TTC13 UCHL5 VAPA VIRMA ZNF333 ZNF791

Column: 41598_2023_30892_MOESM3_ESM.xlsx-GSE5281-Unnamed_416
Caption: infection (Fig. 1a and Supplementary 1). Pathway Analysis of upregulated genes showed AGE-RAGE and p5**3**  Supplementary Information 3
Genes (37): AIG1 ANKRD44 ARID3A BIVM BTG1 CEP70 DDX20 FAHD1 FAM20B GGPS1 GTPBP4 HNRNPU INSIG2 JUNB LCLAT1 MB21D2 MEGF9 NME1 OXNAD1 PCLAF PDK2 PMAIP1 PRR7 PSMB10 PTCD2 RAB31 RALA RBM25 TDRD3 TECPR1 TNPO3 TPD52 TRAF7 VEZT WASHC5 ZFP62 ZNF791

Column: 41598_2023_30892_MOESM3_ESM.xlsx-GSE5281-Unnamed_417
Caption: infection (Fig. 1a and Supplementary 1). Pathway Analysis of upregulated genes showed AGE-RAGE and p5**3**  Supplementary Information 3
Genes (38): ANKRD13D ARID3B ATG12 C2CD2L CLN3 CLTC CMTM6 CNOT3 COG8 DDX49 ELP3 EMC10 FAM219B FKBPL GTF3A IER2 INSIG1 INTS14 IPO7 KAT6A KLF9 MPHOSPH6 NASP PAAF1 PANK2 PHF20 PKM PPOX PRDM16 RBM26 RPRD1B RPS7 SLC20A1 SVIP UBR5 USP12 USP8 YY1AP1

Column: 41598_2023_30892_MOESM3_ESM.xlsx-GSE5281-Unnamed_418
Caption: infection (Fig. 1a and Supplementary 1). Pathway Analysis of upregulated genes showed AGE-RAGE and p5**3**  Supplementary Information 3
Genes (37): AHCTF1 AKAP5 ANKRD44 ARMC1 ATG16L1 BCOR CCDC25 CHD9 CISD2 CLSPN COA6 DVL1 ELP5 FAM216A GPATCH3 HAUS3 MAP2K4 NAA40 NDUFA13 NDUFC2-KCTD14 NF2 NR6A1 NRXN2 NUCLEOLIN PHF1 POLR1D PRKCI PROM2 PRPF18 RALGAPA2 SOD1 TAF1D TANGO2 TMEM186 USF2 VRK1 ZFC3H1

Column: 41598_2023_30892_MOESM3_ESM.xlsx-GSE5281-Unnamed_419
Caption: infection (Fig. 1a and Supplementary 1). Pathway Analysis of upregulated genes showed AGE-RAGE and p5**3**  Supplementary Information 3
Genes (37): CAND1 CLTC CNOT8 COA5 COG2 CUX1 DDX42 EIF4E2 EPRS1 FOSB GNB2 GP2 HS6ST1 IPO7 LAMP1 MAP2K1 MAPK14 MCL1 MITF NOL7 OGA PHB1 POLR3K PRKRA PRR3 REST RRBP1 SEMA6D SLC44A1 SMG5 TNKS2 TTC17 UNC13A VRK3 WIPI2 ZNF318 ZSCAN21

Column: 41598_2023_30892_MOESM3_ESM.xlsx-GSE5281-Unnamed_420
Caption: infection (Fig. 1a and Supplementary 1). Pathway Analysis of upregulated genes showed AGE-RAGE and p5**3**  Supplementary Information 3
Genes (37): ADAR ADPRM ARL6IP1 CBL CFL1 COPS8 CPSF6 DAPK1 EDC3 EIF2B4 FARS2 GGPS1 HLA-E HMMR KATNBL1 LIMD1 MAGI3 MTR NFAT5 NR1D1 PABPN1 PAIP2B PGP PLRG1 POLE4 PPTC7 RPL36AL SELENOT SMC3 THOC5 TMEM39A TRA2A VRK1 WARS2 WDR45 XPO7 ZNF7

Column: 41598_2023_30892_MOESM3_ESM.xlsx-GSE5281-Unnamed_421
Caption: infection (Fig. 1a and Supplementary 1). Pathway Analysis of upregulated genes showed AGE-RAGE and p5**3**  Supplementary Information 3
Genes (36): ADD1 ADO ARFIP1 CEBPB CLCN6 DDX41 DNAJC3 EDF1 EME2 HELQ HMGB1 MAP3K11 METTL5 NUP42 ORC3 OSBPL7 PAPOLA PIH1D1 PLPBP POLE4 PPP2R2A RNF41 RPS6 SEMA6D SLC22A15 SORBS1 ST18 TCTA TMEM209 TNFAIP8 TRIM8 VPS25 VRK3 WDR89 ZNF337 ZNF830

Column: 41598_2023_30892_MOESM3_ESM.xlsx-GSE5281-Unnamed_422
Caption: infection (Fig. 1a and Supplementary 1). Pathway Analysis of upregulated genes showed AGE-RAGE and p5**3**  Supplementary Information 3
Genes (36): ARHGDIA ARL6IP6 ARMC9 ATF7IP CDK2AP1 CPSF1 CTDNEP1 CYLD DNPH1 EMC4 FYCO1 GALE HASPIN ING1 IPMK KBTBD3 MAPK9 MEGF9 MORF4L1 PHB2 PWP2 RNF13 RNF34 SLC39A8 SLC39A9 SMC1A SNRNP25 STXBP3 TAS1R1 TFDP1 TRAPPC5 UBL5 UBR5 USP34 ZNF331 ZSCAN29

Column: 41598_2023_30892_MOESM3_ESM.xlsx-GSE5281-Unnamed_423
Caption: infection (Fig. 1a and Supplementary 1). Pathway Analysis of upregulated genes showed AGE-RAGE and p5**3**  Supplementary Information 3
Genes (36): ADNP ANKRD13C ARFGEF2 CEP164 CFL1 DNAJC3 ELK4 ERCC3 ERICH1 ESCO1 FANCC FRMD4B GPBP1L1 HNRNPD IFT52 MDH1B MPHOSPH9 NDUFA11 NFS1 PNN POLE3 POLR1A RIOK1 SCRIB SLC2A3 STXBP1 TPM1 TRIM9 TSSK6 TTC27 TXNL4A UQCC3 VIM ZNF397 ZNF789 ZNF800

Column: 41598_2023_30892_MOESM3_ESM.xlsx-GSE5281-Unnamed_424
Caption: infection (Fig. 1a and Supplementary 1). Pathway Analysis of upregulated genes showed AGE-RAGE and p5**3**  Supplementary Information 3
Genes (35): ACSL1 ADNP AIP AMD1 ANAPC13 ASB6 CBX3 CDPF1 CNST CSTF3 DAD1 DLC1 DNAJC7 DSTYK ERCC8 GPHN GTPBP3 LEPROTL1 METTL9 MSTO1 NOAZFP RALGPS1 RPS6KA5 RRP12 SNRPA SYNJ2 TIMM8A TLE3 TOM1L1 TRIAP1 TTC14 XKR4 YWHAQ ZNF304 ZWILCH

Column: 41598_2023_30892_MOESM3_ESM.xlsx-GSE5281-Unnamed_425
Caption: infection (Fig. 1a and Supplementary 1). Pathway Analysis of upregulated genes showed AGE-RAGE and p5**3**  Supplementary Information 3
Genes (36): ABHD16A ACSL3 BNIP2 CAPZA2 CDC42SE2 CHD3 COQ9 DNAJC5 FAHD1 FKBP5 FLAD1 HECTD4 IFNAR1 LIG3 NDUFA10 NOA1 OXNAD1 PGD PTBP1 RAB31 RANBP1 RBM39 REEP5 RRP15 SLC39A3 SLIRP STRIP2 SUPT16H TAF7 UBE2Q1 WDR81 ZCCHC24 ZNF317 ZNF394 ZNF785 ZSCAN31

Column: 41598_2023_30892_MOESM3_ESM.xlsx-GSE5281-Unnamed_426
Caption: infection (Fig. 1a and Supplementary 1). Pathway Analysis of upregulated genes showed AGE-RAGE and p5**3**  Supplementary Information 3
Genes (37): AFF4 ATP1B1 CARHSP1 CCDC28A CFAP20 CFAP210 CRLS1 CSNK1G1 CTNNB1 DNAAF10 DUSP12 EIF2B2 FAIM2 GABRB3 GLYR1 GTF2B LANCL2 LEMD3 MBTPS1 MCM6 MTG1 OTUD3 PDCD10 PPP2R1A PRKD2 PRKDC RARS2 RBBP6 REEP6 STIM2 TIMM17A TSSK6 UQCRFS1 USF2 USP4 ZC3H10 ZYG11B

Column: 41598_2023_30892_MOESM3_ESM.xlsx-GSE5281-Unnamed_427
Caption: infection (Fig. 1a and Supplementary 1). Pathway Analysis of upregulated genes showed AGE-RAGE and p5**3**  Supplementary Information 3
Genes (36): AEN AZI2 BOLA3 CABIN1 CHURC1 CMIP CSF1R CUL5 DIAPH1 FRA10AC1 GET4 HDAC4 IPMK KAT6B KAT7 MCM4 METTL13 OSBPL3 PARP2 PHF2 RAB2B RAB5A RBBP7 SCFD2 SKIC8 SPEN STIM2 SULT4A1 SYAP1 TMSB4X TRPC4AP U2SURP UBA52 VPS29 ZNF554 ZSCAN30

Column: 41598_2023_30892_MOESM3_ESM.xlsx-GSE5281-Unnamed_428
Caption: infection (Fig. 1a and Supplementary 1). Pathway Analysis of upregulated genes showed AGE-RAGE and p5**3**  Supplementary Information 3
Genes (35): ANKRD16 BMPR2 CAPRIN1 CDK5RAP1 CLCN6 CSTF1 CUL3 CUL7 DNAJC9 EEF1AKMT2 ENSA FNIP1 GALNT10 HEG1 KAT2B KDM1A KDM4B NRSN1 OSBPL2 PARK7 RAB1A RBM14 RRAGD SENP6 SEPHS2 SUPT16H TIMELESS TNIK USP2 UTP15 WIPF2 XPC ZFC3H1 ZNF398 ZNF551

Column: 41598_2023_30892_MOESM3_ESM.xlsx-GSE5281-Unnamed_429
Caption: infection (Fig. 1a and Supplementary 1). Pathway Analysis of upregulated genes showed AGE-RAGE and p5**3**  Supplementary Information 3
Genes (35): ADPGK ANKRD16 ARPC1A BCL10 BUD23 CBFA2T2 CDK5RAP3 CEP104 CHMP2A CLCN5 DDX59 DGKI DNAJC8 FAM91A1 GTF3A HDAC2 HNRNPU INSIG1 INSIG2 JARID2 LCLAT1 LMO2 MAPK14 MIMS1 RALBP1 SLC35A2 SOX4 SPRED2 TBP TCEANC TTC13 VDAC3 ZNF397 ZNF768 ZSCAN9

Column: 41598_2023_30892_MOESM3_ESM.xlsx-GSE5281-Unnamed_430
Caption: infection (Fig. 1a and Supplementary 1). Pathway Analysis of upregulated genes showed AGE-RAGE and p5**3**  Supplementary Information 3
Genes (36): ABCC10 ANKRD12 ARL6IP6 ATP1B1 CASP7 CBFB CDC42SE1 CWC27 DDX18 DYNLRB1 DYRK1A EDC3 EIPR1 ENY2 FAHD1 FKBP5 GALE GPATCH4 GSE1 H2BC5 HADHA HDAC4 ITPR2 M6PR NCBP1 NUP133 RNPC3 SIK1 SPATA33 TCIRG1 THOC5 TXNRD2 WDR7 ZC3H10 ZCCHC7 ZDHHC17

Column: 41598_2023_30892_MOESM3_ESM.xlsx-GSE5281-Unnamed_431
Caption: infection (Fig. 1a and Supplementary 1). Pathway Analysis of upregulated genes showed AGE-RAGE and p5**3**  Supplementary Information 3
Genes (34): ABCC12 ABHD5 BLOC1S6 BRWD1 CCDC25 CDC14B CDC50A CLCN4 COPB2 DBP DNAAF2 FAM114A2 FANCF HDAC2 HIF1AN INSIG2 ISYNA1 MLEC NCBP2 NSA2 NUDC PHAX POLE3 PTPN11 PYGO2 SOX5 TOMM20 TWF1 VPS26C VPS72 VRK1 XPC ZCCHC7 ZDHHC14

Column: 41598_2023_30892_MOESM3_ESM.xlsx-GSE5281-Unnamed_432
Caption: infection (Fig. 1a and Supplementary 1). Pathway Analysis of upregulated genes showed AGE-RAGE and p5**3**  Supplementary Information 3
Genes (36): ABHD17B ABHD2 ADIPOR1 AK5 ARPP19 BNIP3 CAMSAP1 CNPPD1 COPS4 DCAKD DDHD1 DMWD ESCO1 GLI3 GLO1 GPATCH3 HECTD1 ITPR1 KDM5B LSG1 NTHL1 ORC4 PDHB PLPBP PRKCE RBM18 SMIM7 STXBP5 TAF7 THOC2 TNPO2 TOMM22 TPI1 TUT7 VAV2 ZNF768

Column: 41598_2023_30892_MOESM3_ESM.xlsx-GSE5281-Unnamed_433
Caption: infection (Fig. 1a and Supplementary 1). Pathway Analysis of upregulated genes showed AGE-RAGE and p5**3**  Supplementary Information 3
Genes (33): ABR ATG10 BPHL BTBD3 CMTM6 COG1 COPS3 DDX56 DNAJA1 DYNLT2B EME2 FAM43A HEATR5A HECTD2 ITPR1 ITPR2 KAT6A LTBP1 METTL18 MLF2 MYL12A NACC1 POLE3 QRICH1 RBM18 SLC39A9 SMC3 SRGN SSR4 THNSL1 TRIM9 VPS11 ZCCHC9

Column: 41598_2023_30892_MOESM3_ESM.xlsx-GSE5281-Unnamed_434
Caption: infection (Fig. 1a and Supplementary 1). Pathway Analysis of upregulated genes showed AGE-RAGE and p5**3**  Supplementary Information 3
Genes (33): ABLIM2 ARID3A CAMSAP2 CHL1 CPD DDX52 ESD FSIP1 GLRX5 GPATCH2L HCFC1R1 HEATR5B HECTD4 HMGCS1 JMJD6 KLF7 LDHB MKKS MYL12B NUP88 PAPOLA PGD PHB2 PSAP RASAL2 SERAC1 SNRNP27 TAF8 TCF12 UBR2 VWA8 WDR74 ZFP36L2

Column: 41598_2023_30892_MOESM3_ESM.xlsx-GSE5281-Unnamed_435
Caption: infection (Fig. 1a and Supplementary 1). Pathway Analysis of upregulated genes showed AGE-RAGE and p5**3**  Supplementary Information 3
Genes (36): ACVR2A AFG3L2 AK5 BAG6 CCDC50 CEP76 CLCC1 COPZ1 DDX56 DNAJB9 DVL2 EMG1 FIP1L1 FXR1 GARNL3 GGPS1 GLA GPATCH8 H2AC6 HUS1 KLF6 MTF2 PAXBP1 PDCL PHB1 PMAIP1 RBM14 SLC22A23 SNAPC5 THOC5 TMEM123 TPX2 TSSK6 UBR5 UTP18 WDR70

Column: 41598_2023_30892_MOESM3_ESM.xlsx-GSE5281-Unnamed_436
Caption: infection (Fig. 1a and Supplementary 1). Pathway Analysis of upregulated genes showed AGE-RAGE and p5**3**  Supplementary Information 3
Genes (35): ASIC4 CAD CEP68 CPSF1 DDX50 DNAJB9 DYNLT2B ELAC2 HMBOX1 HMOX2 HNRNPH3 ILF3 KATNAL1 MGME1 MTF2 NOSIP NUP133 OSBPL8 OTUD3 PHACTR4 PLXNA2 PRDX1 R3HDM1 RELCH RLF RPS4X SMTN SNRPE TPP2 TPR TXNL4A UGCG VAPA WDR75 WEE1

Column: 41598_2023_30892_MOESM3_ESM.xlsx-GSE5281-Unnamed_437
Caption: infection (Fig. 1a and Supplementary 1). Pathway Analysis of upregulated genes showed AGE-RAGE and p5**3**  Supplementary Information 3
Genes (36): APC CAD CEP63 CEP70 CPSF3 CRYZL1 DDX10 DDX51 DPM3 DPP6 ELAC1 ICA1L IGFBP7 MORF4L2 NUP37 PHF21A PLEKHG2 PLIN3 POLR2I PSAP RBM3 REEP6 REST SGPL1 SLC35A3 STAMBP TAF1 TECPR1 TLE4 TNK2 TPR UBC VPS16 WDR90 YWHAZ ZC3H10

Column: 41598_2023_30892_MOESM3_ESM.xlsx-GSE5281-Unnamed_438
Caption: infection (Fig. 1a and Supplementary 1). Pathway Analysis of upregulated genes showed AGE-RAGE and p5**3**  Supplementary Information 3
Genes (33): ABHD14A ABL1 AP5M1 BRD1 CKAP2 COQ6 CTH EPN1 FDFT1 GPATCH3 KAT6A KCNAB2 MAN2A2 MAP3K11 MGST1 NTMT1 ORC5 OSBPL2 OSBPL8 PLXNA2 RAB2B RNF166 RNGTT RPAIN RPL7L1 RPRD2 SCD SCRIB SECISBP2L SNRPC ST3GAL2 WDR91 ZDHHC21

Column: 41598_2023_30892_MOESM3_ESM.xlsx-GSE5281-Unnamed_439
Caption: infection (Fig. 1a and Supplementary 1). Pathway Analysis of upregulated genes showed AGE-RAGE and p5**3**  Supplementary Information 3
Genes (33): AHCTF1 ARL6IP1 ASCC1 ASXL1 BPGM BTBD7 CTDSPL DENND2A DIAPH1 DVL2 DYNLT5 ENO1 ETV5 GTPBP8 H2BC5 MAPK1IP1L NEURL3 OGA PJA2 PLK4 PLXNA2 PURA SLC19A1 SLC26A6 SNRPB TMEM160 USP8 UTP18 WDR27 ZNF304 ZNF318 ZNF827 ZNHIT2

Column: 41598_2023_30892_MOESM3_ESM.xlsx-GSE5281-Unnamed_440
Caption: infection (Fig. 1a and Supplementary 1). Pathway Analysis of upregulated genes showed AGE-RAGE and p5**3**  Supplementary Information 3
Genes (33): APOLD1 ATG14 CAB39L CAVIN3 CDC123 CEP97 COPRS CSNK1G1 DNAJA1 ENO2 FBXL15 HELQ IRF2BP2 MAP3K12 MLEC PGP PJA1 PPP2R2A RAB6A SAFB2 SFPQ SPATS2 SSBP2 SYNJ2 TLE3 TMEM174 TRAF7 TSGA10 VPS16 WDTC1 WIPI2 ZDHHC18 ZMAT4

Column: 41598_2023_30892_MOESM3_ESM.xlsx-GSE5281-Unnamed_441
Caption: infection (Fig. 1a and Supplementary 1). Pathway Analysis of upregulated genes showed AGE-RAGE and p5**3**  Supplementary Information 3
Genes (35): AKIRIN2 BANP BCL6 CCNA2 CDK5RAP2 CNOT4 CPSF1 DMAP1 DNAJA3 DNAJC1 DNAJC24 DNAJC7 EMC8 FCHSD2 FKBP2 GANC GBA2 H2AX MAP2K1 MCAT MCM7 NDFIP1 OSBPL9 OTULINL PAX2 PEX3 RAB6A RPRD2 RSF1 SELENOO SMC3 SNRPE STXBP5 TAF3 WDR26

Column: 41598_2023_30892_MOESM3_ESM.xlsx-GSE5281-Unnamed_442
Caption: infection (Fig. 1a and Supplementary 1). Pathway Analysis of upregulated genes showed AGE-RAGE and p5**3**  Supplementary Information 3
Genes (35): AP1M1 ARGLU1 ATG12 ATP6V1B2 BRWD1 BTBD7 CPSF3 DDX17 DNAJC7 EEF1D ELK1 EMG1 FKBPL GAS2L1 GLOD4 LMBRD1 LSR MBTPS2 MCM8 MIMS2 NFYB P4HA1 POLR3B PUM2 RCAN1 RNF139 RNMT RPL36AL RPL37A SIVA1 SNRNP25 TRAPPC3 WDR55 ZCCHC17 ZNF791

Column: 41598_2023_30892_MOESM3_ESM.xlsx-GSE5281-Unnamed_443
Caption: infection (Fig. 1a and Supplementary 1). Pathway Analysis of upregulated genes showed AGE-RAGE and p5**3**  Supplementary Information 3
Genes (34): ADNP ARMC1 ATG4B CDK7 CFAP57 COQ9 CREB1 CTDSP1 CTH DDAH2 DPP8 EIF2B4 FAM149B1 GNPTG GPR176 LMAN2 LSG1 MARK3 MBNL1 MCL1 MTHFR NEB POLR1D RALGAPA1 RCAN2 SEC61G SEPHS2 SF3B6 SMTN SUSD1 VAPA VASP WDR3 ZSCAN2

Column: 41598_2023_30892_MOESM3_ESM.xlsx-GSE5281-Unnamed_444
Caption: infection (Fig. 1a and Supplementary 1). Pathway Analysis of upregulated genes showed AGE-RAGE and p5**3**  Supplementary Information 3
Genes (33): ADCK5 BPTF CEP164 CHERP COA3 CTDSP2 DBI DIAPH1 DNAJA2 DPP9 FANCI GLUL HARBI1 HDAC4 IFT43 INSIG2 ITPA MAD2L1BP MAFG MAP1S NDUFS1 NUS1 PAX8 PPP1R7 RAB14 SNRPC SORBS1 STMN1 TERF2IP TIMM9 TRAPPC6B WDR81 ZCCHC24

Column: 41598_2023_30892_MOESM3_ESM.xlsx-GSE5281-Unnamed_445
Caption: infection (Fig. 1a and Supplementary 1). Pathway Analysis of upregulated genes showed AGE-RAGE and p5**3**  Supplementary Information 3
Genes (34): AMD1 ANKRD54 ASXL2 CDK20 CEP89 COQ3 DAAM1 DBP EIF2B2 EXOC4 FAM114A2 IRF2BP2 LUC7L2 MAFB MAFF MLH1 MTFR1 NAA38 NDUFS7 OXSM PARP6 PLEKHH2 RASA1 RNPS1 SIAH2 SNRPA SPECC1 TADA1 TIMM10 TMEM129 TOR1A USP2 VAPB WDR74

Column: 41598_2023_30892_MOESM3_ESM.xlsx-GSE5281-Unnamed_446
Caption: infection (Fig. 1a and Supplementary 1). Pathway Analysis of upregulated genes showed AGE-RAGE and p5**3**  Supplementary Information 3
Genes (33): AP1S2 ARRDC2 CCDC25 CEP104 CEP350 CEP57 COL18A1 DNAJA3 DRG1 DYRK1A EIF4E3 GPR158 GRHL1 HUS1 LCORL MAN1B1 MTO1 NBEA NFATC1 NTMT1 PARP3 PPP1R7 RGR RNF34 SMAD3 STOML1 SYNRG TPP2 TRAPPC5 TSGA10 UBC VGF WDR82

Column: 41598_2023_30892_MOESM3_ESM.xlsx-GSE5281-Unnamed_447
Caption: infection (Fig. 1a and Supplementary 1). Pathway Analysis of upregulated genes showed AGE-RAGE and p5**3**  Supplementary Information 3
Genes (32): ALS2 ANKEF1 ASXL2 CAPZA2 COQ2 DDX28 DET1 DRG2 GLT8D1 HDAC4 IDH2 INSIG1 M6PR METTL21A NAA20 OSBPL2 P4HA1 PA2G4 RBM7 RNF181 SETD4 SRXN1 TERF2IP TTC21A TULP3 UBN2 VPS35 WDR75 ZDHHC13 ZNF101 ZNF768 ZSCAN21
